Paper: PMC7295566
Source: Rummagene, which extracts columns of genes from supplementary tables. Genes are given as human symbols even where the study used another organism, and not in the table's order.

Column: v1.xml-TABLE_1-CpA_DDR_factors_attributed_to_non-cancer_related_pathologies
Genes (9): PRKDC FIP1L1 PARP1 CSTF2 SLBP PARN PABPN1 POLH DIS3L2
